Gene lists read by software from the paper's tables and supplementary files (Rummagene). Names were converted to human gene symbols, whatever the organism studied; row order is not kept.

Genes (713): AAK1, ABRACL, ACAP1, ACP5, ACTB, ACTG1, ACTR2, ACTR3, ADGRE5, AHSA1, AKAP13, AKIRIN1, AKIRIN2, AKNA, ALDOA, ALOX5AP, AMD1, ANAPC11, ANAPC16, ANKRD28, ANP32A, ANXA1, ANXA11, ANXA2, ANXA5, ANXA6, AOAH, AP2M1, APBB1IP, APMAP, APOBEC3G, APRT, AQP3, AREG, ARF5, ARF6, ARGLU1, ARHGAP15, ARHGAP9, ARID5A, ARID5B, ARL4C, ARL6IP1, ARPC1B, ARPC2, ARPC3, ARPC5L, ATF3, ATF4, ATP1B3, ATP5F1D, ATP5F1E, ATP5IF1, ATP5MC2, ATP5MC3, ATP5ME, ATP5MF, ATP5MG, ATP5MJ, ATP5MK, ATP5PF, ATP6V0E1, BAG3, BATF, BAX, BBLN, BCAS2, BIN1, BIRC3, BLOC1S1, BRD2, BRK1, BST2, BTG1, BTG2, BTG3, BTN3A2, BUB3, BUD31, C12orf75, CACYBP, CALM1, CALM2, CALM3, CALR, CAP1, CAPG, CAPZB, CARD16, CASP4, CBLB, CCDC107, CCDC69, CCL3, CCL3L3, CCL4, CCL4L2, CCL5, CCND2, CCNI, CCR7, CCT3, CCT4, CD160, CD2, CD247, CD27, CD3D, CD3E, CD3G, CD44, CD48, CD52, CD55, CD6, CD63, CD69, CD7, CD74, CD8A, CD8B, CD96, CDC42, CDC42EP3, CDC42SE2, CDK2AP2, CEBPD, CELF2, CFL1, CFLAR, CHCHD10, CHMP1B, CHORDC1, CHST12, CITED2, CKLF, CKS2, CLDND1, CLEC2B, CLEC2D, CLIC1, CLIC3, CLK1, CMC1, CMPK1, CMTM6, CNN2, CNOT6L, COMMD6, CORO1A, COTL1, COX5A, COX6A1, COX6B1, COX6C, COX7C, COX8A, COXFA4, CREM, CRIP1, CRTAM, CSRNP1, CST7, CSTB, CTLA4, CTSA, CTSC, CTSD, CTSW, CXCL13, CXCR3, CXCR4, CXCR6, CYBA, CYCS, CYTIP, DAD1, DAZAP2, DBI, DDIT4, DDX17, DDX18, DDX6, DEDD2, DEF6, DEK, DHRS7, DNAJA1, DNAJA4, DNAJB1, DNAJB4, DNAJB6, DNAJC7, DNPH1, DOK2, DRAP1, DUSP1, DUSP2, DUSP4, DYNLL1, DYNLRB1, DYNLT1, EEF1A1, EEF1B2, EEF2, EGR1, EID1, EIF1, EIF3E, EIF4A2, EIF5, EIF5A, ELF1, ELOB, EMB, EML4, EMP3, ENO1, ENSA, ENTPD1, ERN1, ETS1, EVI2B, EVL, EWSR1, EZR, FABP5, FAM107B, FAM177A1, FAM3C, FAU, FCER1G, FKBP11, FKBP1A, FKBP4, FKBP5, FLNA, FMNL1, FNBP1, FOS, FOSB, FTH1, FTL, FUS, FXYD5, FYB1, FYN, G3BP2, GABARAP, GABARAPL1, GABARAPL2, GADD45B, GAPDH, GATA3, GBP2, GBP5, GCC2, GIMAP4, GIMAP7, GLIPR1, GMFG, GNAI2, GNAS, GNG2, GNLY, GPBP1, GPR171, GPR183, GPR65, GPSM3, GSTK1, GSTO1, GSTP1, GTF2B, GUK1, GYG1, GYPC, GZMA, GZMB, GZMH, GZMK, GZMM, H1-10, H2AZ1, H3-3B, H4C3, HAVCR2, HCLS1, HCST, HERPUD1, HIGD2A, HINT1, HLA-A, HLA-B, HLA-C, HLA-DPA1, HLA-DPB1, HLA-DRA, HLA-DRB1, HLA-E, HLA-F, HM13, HMGB1, HMGB2, HMGN1, HMGN2, HMGN3, HNRNPA0, HNRNPA2B1, HNRNPL, HNRNPU, HOPX, HSP90AA1, HSP90AB1, HSP90B1, HSPA1A, HSPA1B, HSPA4, HSPA5, HSPA6, HSPA8, HSPB1, HSPD1, HSPE1, HSPH1, ICAM3, ID2, ID3, IDH2, IDI1, IDS, IER2, IFI27L2, IFI6, IFITM1, IFITM2, IFNG, IFRD1, IL10RA, IL2RB, IL2RG, IL32, IL7R, IQGAP1, IRF1, ISG15, ISG20, ITGA1, ITGAE, ITGB2, ITGB7, ITM2A, ITM2B, ITM2C, IVNS1ABP, JAK1, JAML, JCHAIN, JMJD6, JPT1, JTB, JUN, JUNB, JUND, KIR2DL4, KLF2, KLF6, KLRB1, KLRC1, KLRC2, KLRD1, KLRG1, KRTCAP2, KTN1, LAG3, LAMTOR1, LAPTM4A, LAPTM5, LAT, LBH, LCK, LCP1, LCP2, LDHA, LDHB, LDLRAD4, LEPROTL1, LGALS1, LGALS3, LIMD2, LIMS1, LITAF, LMNA, LPXN, LSM2, LSM7, LSP1, LTB, LY6E, LYAR, LYST, MAP1LC3B, MATK, MBNL1, MDH2, MGAT4A, MIF, MOB1A, MORF4L1, MRPL18, MRPS21, MRPS6, MSN, MT2A, MYADM, MYL12A, MYL6, MZT2B, N4BP2L2, NAA38, NAMPT, NAP1L4, NASP, NBEAL1, NCOR1, NCOR2, NCR3, NDFIP1, NDUFA1, NDUFA13, NDUFA3, NDUFB1, NDUFB2, NDUFB6, NDUFB7, NDUFS5, NDUFS7, NDUFS8, NEU1, NFKBIA, NFKBIZ, NICOL1, NKG7, NKTR, NOP53, NOP58, NR3C1, NR4A1, NR4A2, NUDC, OAZ1, ODF2L, OST4, OSTF1, OXNAD1, P4HB, PABPC1, PARK7, PAXX, PBXIP1, PCBP1, PCBP2, PCM1, PCSK7, PDCD4, PDE3B, PDE4B, PDE4D, PDIA6, PEBP1, PET100, PFDN5, PFN1, PGAM1, PGK1, PHLDA1, PHPT1, PIK3R1, PIM1, PIP4K2A, PITPNC1, PKM, PLAAT3, PLAAT4, PLK3, PLP2, PMAIP1, PNISR, PNRC1, POLR2G, POLR2L, POMP, PPDPF, PPIA, PPIB, PPP1CA, PPP1CB, PPP1R15A, PPP1R18, PPP1R2, PPP2R5C, PRDM1, PRDX1, PRDX5, PRDX6, PRF1, PRKAR1A, PRKCH, PRMT9, PSMA4, PSMB10, PSMB3, PSMB6, PSMB8, PSMB9, PSME1, PSME2, PTGER4, PTGES3, PTMA, PTMS, PTP4A2, PTPN22, PTPN4, PTPN6, PTPRC, RAB27A, RABAC1, RAC2, RACK1, RALY, RAP1B, RBBP6, RBM8A, RBPJ, RBX1, REEP5, REL, RESF1, RGCC, RGS1, RGS2, RHOA, RHOB, RHOC, RHOH, RNF125, RNF167, RNF187, RNF19A, RNF213, ROMO1, RORA, RSRC2, S100A10, S100A11, S100A4, S100A6, SAMSN1, SARAF, SAT1, SCAF11, SCAND1, SCML4, SCP2, SDCBP, SDF2L1, SEC11A, SEC61B, SEC61G, SEC62, SELENOH, SELENOK, SELENOW, SEM1, SEPTIN7, SERF2, SERPINH1, SERTAD1, SET, SF1, SF3B5, SH2D1A, SH2D2A, SH3BGRL3, SH3KBP1, SHISA5, SIRPG, SIT1, SKAP1, SKP1, SLA, SLA2, SLBP, SLC2A3, SLC38A1, SLC38A2, SMAP2, SNRPD2, SOD1, SP100, SPOCK2, SPRY1, SQSTM1, SRGN, SRI, SRP14, SRP9, SRRM1, SRSF2, SRSF5, SRSF7, SRSF9, SSR2, SSU72, ST13, STAT3, STIP1, STK17A, STK17B, SUB1, SUMO2, SUN2, SYNGR2, SYTL3, TAF1D, TAF7, TAGAP, TAGLN2, TANK, TAP1, TBC1D10C, TBCB, TCEA1, TCF25, TCP1, TECR, TGFB1, TIGIT, TLE5, TLN1, TMA7, TMCO1, TMEM123, TMEM14B, TMEM14C, TMEM230, TMEM258, TMEM50A, TMIGD2, TMSB10, TMSB4X, TMX4, TNFAIP3, TNFAIP8, TNFRSF18, TNFRSF1B, TNFRSF25, TNRC6B, TOB1, TOMM20, TOMM7, TPI1, TPM3, TPM4, TPT1, TRA2B, TRAF3IP3, TRAPPC1, TRAT1, TRIR, TSC22D3, TSEN54, TSPO, TSPYL2, TUBA1B, TUBA4A, TUBB4B, TXNIP, TYROBP, UBA52, UBB, UBC, UBE2B, UBE2L6, UBL5, UBXN1, UBXN4, UCP2, UGP2, UQCR11, UQCRB, UQCRQ, VAMP8, VIM, WDR1, WDR83OS, WNK1, XCL2, YBX1, YPEL5, YWHAH, YWHAQ, YWHAZ, ZC3HAV1, ZEB2, ZFAND2A, ZFAND5, ZFP36, ZFP36L1, ZFP36L2, ZNF331, ZYX
Column: 262_2025_4027_MOESM5_ESM.xlsx-CD8_T_cells-Supplementary_Table_1-1_Marker_genes_for_CD8_T_cell_clusters

Genes (1005): ABI3, ABRACL, ACAP1, ACP5, ACTB, ACTG1, ACTN4, ACTR2, ACTR3, ADGRE5, ADRM1, AHNAK, AHSA1, AIP, AKAP13, AKIRIN2, ALDOA, ALKBH7, ALOX5AP, ANAPC11, ANAPC16, ANKRD10, ANKRD12, ANP32A, ANP32E, ANXA1, ANXA11, ANXA2, ANXA5, ANXA6, ANXA7, AP2M1, AP2S1, APBB1IP, APEX1, AQP3, AREG, ARF1, ARF4, ARF5, ARF6, ARGLU1, ARHGDIA, ARHGDIB, ARID5A, ARID5B, ARL6IP1, ARL6IP5, ARPC1B, ARPC2, ARPC3, ARPC4, ARPC5, ARPC5L, ARPP19, ARRB2, ATF3, ATF4, ATOX1, ATP1B3, ATP5F1B, ATP5F1C, ATP5F1D, ATP5F1E, ATP5IF1, ATP5MC2, ATP5MC3, ATP5ME, ATP5MF, ATP5MG, ATP5MJ, ATP5MK, ATP5PB, ATP5PF, ATP5PO, ATP6AP2, ATP6V0B, ATP6V0E1, ATP6V1F, ATP6V1G1, AURKAIP1, B2M, BAG3, BANF1, BATF, BAX, BBLN, BCAP31, BCAS2, BIN2, BIRC3, BLOC1S1, BRD2, BRK1, BSG, BST2, BTF3, BTG1, BTG2, BTG3, BUB3, BUD31, BZW1, C12orf57, CACYBP, CALCOCO2, CALM1, CALM2, CALM3, CALR, CAP1, CAPG, CAPZA1, CAPZA2, CAPZB, CARD16, CASP1, CASP4, CAST, CBLB, CBX3, CCDC107, CCDC12, CCDC85B, CCL20, CCL5, CCND2, CCND3, CCNDBP1, CCNH, CCNI, CCR6, CCR7, CCT4, CCT6A, CCT7, CCT8, CD2, CD247, CD27, CD28, CD3D, CD3E, CD3G, CD4, CD40LG, CD44, CD48, CD5, CD52, CD53, CD55, CD58, CD6, CD63, CD69, CD7, CD74, CD82, CD96, CD99, CDC37, CDC42, CDC42EP3, CDC42SE2, CDK2AP2, CDKN1A, CDKN1B, CELF2, CFL1, CFLAR, CHCHD2, CHMP1B, CHMP2A, CHORDC1, CHURC1, CIAO2B, CIB1, CIRBP, CITED2, CKLF, CKS2, CLEC2B, CLEC2D, CLIC1, CLK1, CLTA, CLTB, CMPK1, CMTM3, CMTM6, CMTM7, CNIH1, CNN2, CNOT6L, COMMD6, COPE, COPS6, COPS9, COPZ1, CORO1A, CORO1B, COTL1, COX17, COX5A, COX5B, COX6A1, COX6B1, COX6C, COX7A2, COX7A2L, COX7B, COX7C, COX8A, COXFA4, CREM, CRIP1, CSK, CSNK1A1, CSNK2B, CST7, CSTB, CTLA4, CTSA, CTSB, CTSC, CTSD, CTSH, CTSS, CUTA, CXCR4, CXCR6, CYBA, CYCS, CYRIB, CYTIP, DAD1, DAZAP2, DBI, DBNL, DCTN3, DDIT4, DDX17, DDX21, DDX24, DDX3X, DDX5, DEDD2, DEF6, DEK, DERL1, DNAJA1, DNAJA2, DNAJB1, DNAJB4, DNAJB6, DNPH1, DOK2, DPP7, DRAP1, DUSP1, DUSP10, DUSP16, DUSP2, DUSP4, DYNLL1, DYNLRB1, ECH1, EDF1, EEF1A1, EEF1B2, EEF1D, EEF2, EFHD2, EGR1, EID1, EIF2S3, EIF3E, EIF3H, EIF3I, EIF3J, EIF4A2, EIF4B, EIF4G2, EIF4H, EIF5, EIF5A, EIF6, ELF1, ELOB, ELOVL5, EMB, EMC4, EMC7, EML4, EMP3, ENO1, ENSA, ENTPD1, EPSTI1, ERH, ERN1, ERP29, ETS1, EVI2A, EVL, EWSR1, EZR, FAM177A1, FAS, FAU, FBL, FCMR, FDPS, FERMT3, FGFR1OP2, FIS1, FKBP11, FKBP1A, FKBP5, FKBP8, FLNA, FLT3LG, FMNL1, FNBP1, FOS, FOSB, FOXP1, FOXP3, FTH1, FTL, FUS, FXYD5, FYB1, FYN, G3BP2, GABARAP, GABARAPL1, GABARAPL2, GADD45A, GADD45B, GALM, GAPDH, GATA3, GBP2, GBP5, GCC2, GET3, GHITM, GIMAP4, GIMAP7, GK, GLIPR1, GLRX, GMFG, GNAI2, GNAS, GNG2, GNG5, GPBP1, GPI, GPR171, GPR183, GPSM3, GPX1, GPX4, GRB2, GSDMD, GSPT1, GSTK1, GSTO1, GSTP1, GTF3C6, GUK1, GYPC, GZMA, GZMM, H1-10, H2AJ, H2AZ2, H3-3A, H3-3B, H4C3, HCLS1, HCST, HERPUD1, HINT1, HLA-A, HLA-B, HLA-C, HLA-DPA1, HLA-DPB1, HLA-DRA, HLA-DRB1, HLA-E, HLA-F, HMGB1, HMGB2, HMGN1, HMGN2, HMOX2, HNRNPA1, HNRNPA2B1, HNRNPA3, HNRNPC, HNRNPF, HNRNPH1, HNRNPK, HNRNPLL, HNRNPM, HNRNPR, HNRNPU, HNRNPUL1, HSP90AA1, HSP90AB1, HSP90B1, HSPA1A, HSPA1B, HSPA5, HSPA6, HSPA8, HSPB1, HSPD1, HSPE1, HSPH1, HTATIP2, ICA1, ICAM3, ICOS, ID2, IDH2, IDS, IER2, IER5, IFI16, IFI27L2, IFI6, IFITM1, IFITM2, IKZF1, IL10RA, IL2RA, IL2RB, IL2RG, IL32, IL6ST, IL7R, IMP3, IQGAP1, IRF1, ISCU, ISG15, ISG20, ITGA4, ITGAE, ITGB1, ITGB2, ITK, ITM2A, ITM2B, JAK1, JAML, JPT1, JTB, JUN, JUNB, JUND, KDELR2, KIF5B, KLF2, KLF3, KLF6, KLRB1, KRTCAP2, LAIR2, LAMTOR1, LAMTOR4, LAMTOR5, LAPTM4A, LAPTM5, LAT, LAYN, LCK, LCP1, LCP2, LDHA, LDHB, LDLRAD4, LEF1, LEPROTL1, LGALS1, LGALS3, LIMD2, LIMS1, LITAF, LMAN2, LMNA, LPXN, LRPAP1, LSP1, LTB, LY6E, MACF1, MACROH2A1, MAF, MAGEH1, MAL, MALT1, MAP1LC3B, MAPK1IP1L, MAPRE1, MAT2B, MBNL1, MCL1, MDH1, MDH2, MGAT4A, MGST3, MICOS10, MIEN1, MORF4L1, MPC2, MRFAP1, MRPL18, MRPL33, MRPL41, MRPL51, MRPL52, MRPL54, MRPS6, MSN, MT2A, MTDH, MTHFD2, MYADM, MYCBP2, MYH9, MYL12A, MYL12B, MYL6, MZT2A, MZT2B, NACA, NAMPT, NAP1L1, NAP1L4, NCOR1, NCOR2, NDFIP1, NDUFA1, NDUFA11, NDUFA12, NDUFA13, NDUFA2, NDUFA3, NDUFA6, NDUFAF3, NDUFB1, NDUFB10, NDUFB2, NDUFB4, NDUFB7, NDUFB8, NDUFC1, NDUFC2, NDUFS5, NDUFS6, NDUFS7, NDUFS8, NDUFV1, NDUFV2, NECAP2, NEDD8, NEU1, NFE2L2, NFKBIA, NFKBIZ, NHERF1, NIBAN1, NICOL1, NINJ1, NONO, NOP10, NOP53, NOP58, NOSIP, NPM1, NR3C1, NR4A1, NR4A2, NSA2, NSD3, NUCB1, NUDC, NUDT5, OAZ1, OCIAD2, ODF2L, OPTN, OST4, OSTF1, OTUB1, OXNAD1, P2RY10, P4HB, PA2G4, PABPC1, PAIP2, PAK2, PARK7, PASK, PAXX, PBXIP1, PCBP1, PCMT1, PDAP1, PDCD4, PDCL3, PDE4D, PDIA3, PDIA6, PET100, PFDN2, PFDN5, PFN1, PGAM1, PGK1, PHLDA1, PHPT1, PHTF2, PIK3R1, PIM1, PIM2, PIM3, PIN1, PKM, PLAAT4, PLAC8, PLIN2, PLP2, PMAIP1, PMVK, PNRC1, POLR2E, POLR2G, POLR2K, POLR2L, POLR3GL, POMP, PPA1, PPDPF, PPIB, PPM1G, PPP1CA, PPP1CB, PPP1R12A, PPP1R15A, PPP1R18, PPP1R2, PPP1R7, PPP2CA, PPP2R1A, PPP2R5C, PPP4C, PRDM1, PRDX1, PRDX2, PRDX5, PRDX6, PRELID1, PRKAR1A, PRMT2, PRNP, PRR13, PSAP, PSMA2, PSMA4, PSMA5, PSMA7, PSMB1, PSMB10, PSMB2, PSMB3, PSMB6, PSMB7, PSMB8, PSMB9, PSMC3, PSMC4, PSMC5, PSMD4, PSMD7, PSMD8, PSME1, PSME2, PSMF1, PTGER4, PTGES3, PTP4A2, PTPN22, PTPN7, PTPRC, PTTG1, PUF60, PYCARD, RAB11B, RAB11FIP1, RAB1B, RAB27A, RAB7A, RABAC1, RAC1, RAC2, RACK1, RALY, RANBP1, RAP1A, RAP1B, RASAL3, RASSF5, RBL2, RBM39, RBM8A, RBMS1, RBPJ, RBX1, REEP5, REL, RER1, RGCC, RGL4, RGS1, RGS2, RHBDD2, RHEB, RHOA, RHOB, RHOC, RHOF, RHOG, RHOH, RNASET2, RNF145, RNF149, RNF167, RNF19A, RNF213, ROMO1, RORA, RPN2, RSL24D1, RSRC2, RSRP1, RTKN2, RTRAF, S100A10, S100A11, S100A4, S100A6, SAMHD1, SAMSN1, SAP18, SARAF, SASH3, SAT1, SC5D, SCAND1, SCP2, SDF4, SDHC, SEC11A, SEC11C, SEC14L1, SEC61B, SEC61G, SEC62, SELENOK, SELENOT, SELENOW, SELL, SELPLG, SEPTIN1, SEPTIN6, SEPTIN7, SERBP1, SERF2, SERP1, SERPINB9, SERTAD1, SET, SF1, SF3B1, SF3B5, SF3B6, SFPQ, SFT2D1, SH2D1A, SH2D2A, SH3BGRL, SH3BGRL3, SH3GLB1, SH3KBP1, SHISA5, SIRPG, SIT1, SKAP1, SKP1, SLA, SLAMF1, SLC25A3, SLC25A5, SLC2A3, SLC38A2, SLC3A2, SMAP2, SMCHD1, SNRPB, SNRPC, SNRPD2, SNRPD3, SNRPF, SNRPG, SNU13, SNX17, SNX9, SOCS3, SOD1, SOD2, SON, SP100, SPCS1, SPCS2, SPCS3, SPOCK2, SQSTM1, SRGN, SRI, SRP14, SRP9, SRSF5, SRSF7, SRSF9, SSNA1, SSU72, ST13, STAM, STAT1, STAT3, STING1, STK17A, STK17B, SUB1, SUMO1, SUMO2, SUMO3, SUPT4H1, SURF4, SYAP1, SYF2, SYNE2, SYNGR2, TAF1D, TAF7, TAGAP, TAGLN2, TALDO1, TANK, TAP1, TAX1BP1, TBC1D10C, TBC1D4, TBCA, TBCB, TCEA1, TCF25, TCF7, TCP1, TERF2IP, TGFB1, THRAP3, TIGIT, TIMP1, TLE5, TLK1, TMA7, TMBIM6, TMC6, TMCO1, TMED10, TMED9, TMEM123, TMEM14B, TMEM14C, TMEM160, TMEM167A, TMEM230, TMEM243, TMEM258, TMEM50A, TMEM59, TMSB10, TMSB4X, TNFAIP3, TNFAIP8, TNFRSF14, TNFRSF18, TNFRSF1B, TNFRSF25, TNFRSF4, TNFRSF9, TNIP1, TNIP2, TOB1, TOMM7, TOP1, TPI1, TPM3, TPM4, TPR, TPT1, TRA2B, TRAF3IP3, TRAPPC1, TRAT1, TRIM22, TRIR, TRMT112, TSC22D3, TSPO, TSPYL2, TSTD1, TTC39C, TUBA1B, TUBA4A, TUBB, TUBB4B, TUFM, TWF2, TXN, TXN2, TXNDC17, TXNIP, TYMP, UBA52, UBB, UBC, UBE2B, UBE2D2, UBE2D3, UBE2I, UBE2L3, UBE2L6, UBE2N, UBL5, UBXN4, UCP2, UFC1, UGP2, UQCR10, UQCR11, UQCRB, UQCRQ, USP15, UXT, VAMP2, VAMP5, VAMP8, VASP, VCF1, VCP, VDAC1, VDAC3, VIM, VMP1, VOPP1, VPS28, WAS, WDR1, WDR83OS, WIPF1, WNK1, WSB1, XBP1, XRCC6, YPEL3, YPEL5, YWHAB, YWHAE, YWHAH, YWHAQ, YWHAZ, ZAP70, ZBTB38, ZC3H12D, ZFAND2A, ZFAND5, ZFP36, ZFP36L1, ZFP36L2, ZMAT2, ZNF292, ZNF331, ZNF706, ZNHIT1, ZYX
Column: 262_2025_4027_MOESM5_ESM.xlsx-CD4_T_cells-Supplementary_Table_1-2_Marker_genes_for_CD4_T_cell_clusters

Genes (274): AAK1, ABHD17A, ABI3, ACTB, ADGRE5, ADGRG3, AHNAK, ALOX5AP, ANXA1, ANXA2, ANXA6, APMAP, APOBEC3C, AREG, ARHGAP9, ARHGDIA, ARL4C, ARL6IP1, ARL6IP5, ARPC1B, ARPC2, ARPC4, ATF4, ATP6V0E1, B2M, BAZ1A, BHLHE40, BTG1, BTN3A2, C12orf75, C9orf78, CALM1, CAPG, CAST, CBLB, CCL4, CCL4L2, CD160, CD2, CD3D, CD3E, CD3G, CD44, CD47, CD48, CD52, CD53, CD55, CD63, CD69, CD7, CD8A, CD96, CD99, CEBPD, CFL1, CKLF, CLDND1, CLEC2B, CLEC2D, CLIC3, CMC1, CMPK1, CNOT2, COTL1, CSRNP1, CST7, CTNNB1, CTSC, CTSD, CXCR4, CYBA, CYTIP, DDIT4, DDT, DNAJA1, DOK2, DSTN, DUSP1, DUSP2, DUSP4, EEF1B2, EFHD2, EIF1B, EIF3G, EIF5A, ELF1, EMP3, ERP29, ETS1, FAM177A1, FCER1G, FCGR3A, FGFBP2, FLNA, FOS, FOSB, FOSL2, G3BP2, GATA3, GIMAP4, GIMAP7, GLIPR2, GNG2, GNLY, GPR65, GPSM3, GSPT1, GSTP1, GYPC, GZMB, GZMH, GZMK, GZMM, H4C3, HAVCR2, HLA-A, HLA-B, HLA-C, HLA-DPA1, HLA-DPB1, HLA-DRB1, HLA-E, HLA-F, HOPX, HSP90AB1, IFITM1, IFITM2, IFITM3, IFNG, IFRD1, IL2RB, IL32, ITGAE, ITGB2, ITM2C, JAK1, JCHAIN, JUNB, KIR2DL4, KLF2, KLF6, KLRB1, KLRC1, KRT81, KRT86, LAG3, LAPTM5, LAT, LAT2, LCK, LDLRAD4, LEPROTL1, LGALS1, LRRFIP1, LSM4, LSP1, LYAR, MAFF, MAP3K8, MAPK1, MATK, MCL1, MIF, MPG, MRPL57, MRPS6, MT2A, MYL12A, MYO1F, MYO1G, MZT2B, N4BP2L2, NAP1L4, NCOR2, NDUFS8, NFKB1, NFKBIA, NKG7, NR3C1, NR4A1, NR4A2, PABPC1, PARP8, PCBP2, PDCD4, PDE4B, PDIA3, PHYKPL, PIK3IP1, PIK3R1, PIM1, PLAC8, PLEK, PNRC1, PPP1R2, PPP2R5C, PRF1, PSMA2, PSMA7, PSMB9, PTP4A1, PTP4A2, PTPRC, PYHIN1, RAP1B, RBPJ, REL, RGCC, RGS1, RGS2, RNF125, RNF149, RORA, S100A10, S100A4, S100A6, S1PR4, SAMSN1, SAR1A, SEC11A, SEPTIN6, SERTAD1, SH2D1B, SH3BGRL3, SLA2, SLC16A3, SLC38A1, SMAP2, SNRPD3, SOCS1, SPOCK2, SPON2, SQSTM1, SRGN, STAT4, STK17A, SYAP1, SYNE2, SYTL3, TAGLN2, TCIRG1, TLE5, TMIGD2, TMSB10, TNFAIP3, TNFRSF18, TNFRSF1B, TPST2, TPT1, TRAF3IP3, TSC22D3, TSPYL2, TSTD1, TUBA1A, TUBB4B, TXK, TYROBP, UBE2L6, UPP1, UQCRB, VAMP2, VPS37B, WDR83OS, XBP1, XCL1, XCL2, YPEL3, YPEL5, YWHAQ, ZEB2, ZFP36, ZFP36L2, ZNF331
Column: 262_2025_4027_MOESM5_ESM.xlsx-NK_cells-Supplementary_Table_1-3_Marker_genes_for_NK_cell_clusters

Paper: PMC12033131 (part 1 of 3)
